Paper: PMC8018082
Source: Rummagene, which extracts columns of genes from supplementary tables. Genes are given as human symbols even where the study used another organism, and not in the table's order.

Column: BPA-31-365.nxml--Immunophenotypic_marker
Caption: coexisting in GBM tumor samples was based on the phenotypic profiles described in Table **1**  Phenotypic features used for the identification of GBM tumor cells, microglial cells, and other infiltrating immune cell populations present in GBM tissue specimens (n = 55)Mature GBM tumor cellsSSCGAFLCD45GFAPSOX2CD133CD3CD4CD8CD11bCD14CD15CD16CD19‐CD20HLA‐DRCD25CD33CD127CD163CD192CD206
Genes (13): CCR2, CD14, CD163, CD33, CD4, CD8A, FUT4, GFAP, IL7R, MRC1, PROM1, PTPRC, SOX2

Column: BPA-31-365.nxml--Marker
Genes (6): CCR2, CD24, CD44, EGFR, MRC1, PROM1
